Gene lists read by software from the paper's tables and supplementary files (Rummagene). Names were converted to human gene symbols, whatever the organism studied; row order is not kept.

Genes (15): ATG16L2, PER3, ERC1, GATC, TECPR1, HRK, CHD1, PAPOLG, ETS1, ERP29, HES6, HES2, HABP2, TECPR2, CHD2
Column: nihpp-2025.12.20.695723v1.nxml-Table_1-Query_gene

Paper: PMC12767520
